Paper: PMC2211768
Source: Rummagene, which extracts columns of genes from supplementary tables. Genes are given as human symbols even where the study used another organism, and not in the table's order.

Column: 20030850.nxml--CD14
Caption: specific primer pairs. Sequences of the primers used in the paper are listed in **Table I**  Primer SequencesCD40LCD83CCL18CCL19CCL21IFN-γIL-18TLR2TLR4β-Actin
Genes (8): CD83 CCL19 CCL21 IL18 TLR2 CCL18 CD40LG TLR4
